Source: Rummagene, which extracts columns of genes from supplementary tables. Genes are given as human symbols even where the study used another organism, and not in the table's order.

Genes (7): MB CYP27A1 TMTC1 TH KDM5D OCA2 STATH
Column: gb-2008-9-1-r23-S2.xls-file2-label
Caption: paper. Additional data file 1 contains numerous additional figures and tables. Additional data file **2**  Additional data file 2Multi-probe/day expression level and density data  Click here for file

Paper: PMC2395252
